Paper: PMC6558004
Gene lists read by software from the paper's tables and supplementary files (Rummagene). Names were converted to human gene symbols, whatever the organism studied; row order is not kept.

Column: fonc-09-00455.nxml--Gene_symbol
Caption: A number of neuroblastoma-associated mRNAs have been identified initially as a single marker (**Table 2**)  Neuroblastoma-associated mRNAsB4GALNT1CCND1CHGACHGBCHRNA3CRMP1DBHDCXDDCELAVL4GABRB3GAGEGAP43ISL1KIF1APHOX2BSNAP91ST8SIA2STMN2STMN4TACC2THUCHL1
Genes (22): B4GALNT1 CCND1 CHGA CHGB CHRNA3 CRMP1 DBH DCX DDC ELAVL4 GABRB3 GAP43 ISL1 KIF1A PHOX2B SNAP91 ST8SIA2 STMN2 STMN4 TACC2 TH UCHL1
